Source: Rummagene, which extracts columns of genes from supplementary tables. Genes are given as human symbols even where the study used another organism, and not in the table's order.

Genes (27): CD4, ANPEP, PECAM1, CD177, CD33, FPR1, FCGR1A, CD8A, CX3CR1, IL3RA, FUT4, FPR3, NCAM1, CXCR1, C5AR1, MME, FPR2, CD14, ICAM1, PTPRC, CD302, C3AR1, ITGB2, SIGLEC5, TLR4, CEACAM8, LTB4R
Column: pone.0329069.s001.docx-0-Marker

Paper: PMC12312883
